Paper: PMC8720168
Source: Rummagene, which extracts columns of genes from supplementary tables. Genes are given as human symbols even where the study used another organism, and not in the table's order.

Column: 10875_2021_1183_MOESM2_ESM.docx-0-PMID
Caption: not equated to immunodeficiency diagnosis. Complete references for individual variants are listed in Table **S2**  Supplementary file2 (DOCX 944 KB)
Genes (39): CFH, CFHR3, CFHR4, CFHR5, CFI, CFTR, CHD7, CTLA4, ELANE, ERBIN, FANCD2, FANCG, FAS, GATA2, IL17RA, IL2RG, IRF3, IRF4, ITGB2, KMT2A, KMT2D, MEFV, PSTPIP1, REL, RTEL1, SKIC2, SLC39A7, SPINK5, SRP72, STAT1, TAP1, TBX1, TCF3, TERT, THBD, TICAM1, TINF2, TNFRSF13B, TNFRSF1A

Column: 10875_2021_1183_MOESM7_ESM.xlsx-data_and_gnomad_MAF_chi_sq_BH_c-Gene
Caption: variant overrepresentation in children with severe sepsis compared to gnomAD [22] (Table 2, Table **S7**)  Supplementary file7 (XLSX 40 KB)
Genes (56): ACD, AIRE, C3, CARD14, CASP10, CD46, CFB, CFH, CFHR3, CFHR4, CFHR5, CFI, CFTR, CHD7, CTLA4, ELANE, ERBIN, FANCD2, FANCG, FAS, GATA2, IL17RA, IL2RG, IRF3, IRF4, ITGB2, KMT2A, KMT2D, MEFV, NLRP12, NLRP3, NOD2, POLD1, POLR3C, PRF1, PSTPIP1, REL, RTEL1, SKIC2, SKIC3, SLC39A7, SPINK5, SRP72, STAT1, TAP1, TBX1, TCF3, TERT, THBD, TICAM1, TINF2, TNFRSF13B, TNFRSF1A, TRIM22, UNC13D, XIAP

Column: 10875_2021_1183_MOESM4_ESM.xls-phenotype_detail_novel-Gene
Caption: found in Supplementary Table S3. Phenotypic details for novel variants are found in Table **S4**  Supplementary file4 (XLS 45 KB)
Genes (27): ACD, CFH, CFHR4, CFHR5, CHD7, ERBIN, FANCD2, GATA2, IL17RA, IRF4, ITGB2, KMT2D, MEFV, POLD1, REL, RTEL1, SKIC2, SKIC3, SLC39A7, SPINK5, SRP72, STAT1, TAP1, TBX1, TCF3, TERT, XIAP

Column: 10875_2021_1183_MOESM1_ESM.xlsx-IUIS_2019_list-Gene
Caption: immunity, marrow failure, predominantly antibody deficiencies, and immunodeficiencies affecting cellular and humoral immunity (Table **S1**)  Supplementary file1 (XLSX 35 KB)
Genes (379): ACD, ACP5, ACTB, ADA, ADA2, ADAM17, ADAR, AICDA, AIRE, AK2, ALPI, AP1S3, AP3B1, AP3D1, APOL1, ARHGEF1, ARPC1B, ATM, ATP6AP1, B2M, BACH2, BCL10, BCL11B, BLNK, BRCA1, BRCA2, BRIP1, BTK, C1QA, C1QB, C1QC, C1R, C1S, C2, C3, C5, C6, C7, C8A, C8B, C8G, C9, CARD11, CARD14, CARD9, CARMIL2, CASP10, CASP8, CCBE1, CD19, CD247, CD27, CD3D, CD3E, CD3G, CD46, CD55, CD59, CD79A, CD79B, CD81, CD8A, CDCA7, CEBPE, CFB, CFD, CFH, CFHR1, CFHR2, CFHR3, CFHR4, CFHR5, CFI, CFP, CFTR, CHD7, CIB1, CIITA, CLCN7, CLPB, COPA, CORO1A, CR2, CSF2RA, CSF2RB, CSF3R, CTLA4, CTPS1, CTSC, CXCR4, CYBA, CYBB, CYBC1, DBR1, DCLRE1C, DEF6, DKC1, DNAJC21, DNASE1L3, DNASE2, DNMT3B, DOCK2, DOCK8, EFL1, ELANE, EPG5, ERBIN, ERCC4, ERCC6L2, EXTL3, FAAP24, FADD, FANCA, FANCB, FANCC, FANCD2, FANCE, FANCF, FANCG, FANCI, FANCL, FANCM, FASLG, FAT4, FCGR3A, FCHO1, FCN3, FERMT1, FERMT3, FOXN1, FOXP3, FPR1, G6PC3, G6PD, GATA2, GFI1, GINS1, HAVCR2, HAX1, HELLS, HYOU1, ICOS, IFIH1, IFNAR1, IFNAR2, IFNGR1, IFNGR2, IGLL1, IKBKB, IKBKG, IKZF1, IL10, IL10RA, IL10RB, IL12B, IL12RB1, IL12RB2, IL17F, IL17RA, IL17RC, IL18BP, IL1RN, IL21, IL21R, IL23R, IL2RA, IL2RB, IL2RG, IL36RN, IL6R, IL7R, INO80, IRAK1, IRAK4, IRF2BP2, IRF3, IRF4, IRF7, IRF8, IRF9, ISG15, ITCH, ITGB2, ITK, JAGN1, JAK1, JAK3, KDM6A, KMT2A, KMT2D, LAMTOR2, LAT, LCK, LIG1, LIG4, LPIN2, LRBA, LYST, MAD2L2, MAGT1, MALT1, MAP3K14, MASP2, MCM4, MEFV, MOGS, MRTFA, MS4A1, MSH6, MSN, MTHFD1, MVK, MYD88, MYSM1, NBAS, NCF1, NCF2, NCF4, NCOR2, NCSTN, NFAT5, NFE2L2, NFKB1, NFKB2, NFKBIA, NHEJ1, NHP2, NLRC4, NLRP1, NLRP12, NOP10, NSMCE3, OAS1, ORAI1, OSTM1, OTULIN, PALB2, PARN, PEPD, PGM3, PIK3CD, PIK3R1, PLCG2, PLEKHM1, PMS2, PNP, POLA1, POLD1, POLD2, POLE, POLE2, POLR3A, POLR3C, POLR3F, PRF1, PRKCD, PRKDC, PSENEN, PSMB8, PSMG2, PTEN, PTPRC, RAB27A, RAC2, RAD51, RAD51C, RAG1, RAG2, RANBP2, RASGRP1, RBCK1, REL, RELA, RELB, RFWD3, RFX5, RFXANK, RFXAP, RHOH, RIPK1, RNASEH2A, RNASEH2B, RNASEH2C, RNF168, RNF31, RORC, RPSA, RTEL1, SAMD9, SAMD9L, SAMHD1, SBDS, SEC61A1, SEMA3E, SERPING1, SH2D1A, SH3BP2, SH3KBP1, SKIC2, SKIC3, SLC29A3, SLC35C1, SLC37A4, SLC39A7, SLC46A1, SLC7A7, SLX4, SMARCAL1, SMARCD2, SNX10, SP110, SPINK5, SPPL2A, SRP54, SRP72, STAT1, STAT2, STAT3, STAT5B, STIM1, STING1, STK4, STN1, STX11, STXBP2, TAP1, TAP2, TAPBP, TBK1, TBX1, TCF3, TCIRG1, TCN2, TERT, TFRC, TGFB1, TGFBR1, TGFBR2, THBD, TICAM1, TINF2, TIRAP, TLR3, TMC6, TMC8, TNFAIP3, TNFRSF11A, TNFRSF1A, TNFRSF4, TNFRSF9, TNFSF11, TNFSF12, TOP2B, TP53, TPP2, TRAF3, TRAF3IP2, TREX1, TRIM22, TRNT1, TTC7A, TYK2, UBE2T, UNC13D, UNC93B1, UNG, USB1, USP18, VPS13B, VPS45, WAS, WDR1, WIPF1, WRAP53, XIAP, XRCC2, ZAP70, ZBTB24, ZNF341
